Gene lists read by software from the paper's tables and supplementary files (Rummagene). Names were converted to human gene symbols, whatever the organism studied; row order is not kept.

Genes (8): APOC1, DAPK1, EPHB3, GDF10, ITGB1, MET, PARP1, WNT1
Column: 13148_2020_Article_864.nxml--Comparison
Caption: leukocytes from 65 healthy control subjects that were age 65 years or older with **3**  Replication of differential methylation across datasets (using Fernandez et al. Leukocyte data)AD vs CNEPHB3GDF10PARP1MCI vs ADMETAPOC1ITGB1MCI vs CNWNT1DAPK1

Genes (8): ANK3, ATP2B2, CHI3L1, FSTL1, HEYL, JAKMIP3, PIK3R5, SLC45A1
Column: 13148_2020_864_MOESM1_ESM.docx-2-Nearest_Gene
Caption: age at diagnosis, sex, educational attainment, and peripheral blood cell composition, and this yielded **2**  Additional file 1: Fig. S1. Plate layout after randomization. Fig. S2. Quality Control and Confirmation of Sample Identity. Fig. S3. Tissue-Specific Expression Analysis identifies Brain-Specific Enrichment. Fig. S4. DNA Methylation Differences in Genes Previously Associated with AD Pathogenesis. Fig. S5. GWAS Hits Show Concordant DNA Methylation differences. Table S1. Correlation of Replicate Samples (200 total technical replicates) within non-normalized data. Table S2. Table of all DMPs. Table S3. Interpretation of TSEA results

Paper: PMC7294637
